Source: Rummagene, which extracts columns of genes from supplementary tables. Genes are given as human symbols even where the study used another organism, and not in the table's order.

Genes (12): IL31 IL6 CXCL8 IL22 IL13 IL17F IL2 IL10 IL4 IL33 IL25 IL21
Column: APT-50-664-s004.docx-2-Unnamed_0
Caption: of 2.4 kg (Q1: 0.83, Q3: 4.44) over the 8‐week course of EEN (Table **S1**)  Click here for additional data file

Paper: PMC6772069
